Gene lists read by software from the paper's tables and supplementary files (Rummagene). Names were converted to human gene symbols, whatever the organism studied; row order is not kept.

Genes (133): ADGRE2 ADGRG1 ANPEP B3GAT1 BTLA CCR1 CCR2 CCR3 CCR4 CCR5 CCR6 CCR7 CD14 CD151 CD163 CD19 CD2 CD200 CD209 CD22 CD226 CD24 CD244 CD27 CD274 CD28 CD33 CD34 CD36 CD38 CD4 CD40 CD40LG CD44 CD47 CD48 CD5 CD52 CD58 CD59 CD63 CD68 CD69 CD7 CD70 CD80 CD81 CD82 CD83 CD84 CD86 CD8A CD9 CD93 CD96 CD99 CEACAM8 CLEC12A CLEC1B CLEC4C CR1 CR2 CTLA4 CX3CR1 CXCR1 CXCR3 CXCR4 CXCR5 CXCR6 DPP4 EGFR ENTPD1 FAS FCER2 FCGR1A FLT3 HAVCR2 ICAM1 ICOS ICOSLG IFNGR1 IL2RB IL3RA IL4R IL7R ITGA1 ITGA2B ITGA5 ITGA6 ITGAE ITGB2 ITGB3 KIT KLRB1 KLRC2 KLRD1 KLRF1 KLRG1 KLRK1 LAG3 LAMP1 MME MRC1 MUC1 NCAM1 NCR1 NCR2 NCR3 NRP1 NT5E PDCD1 PDCD1LG2 PECAM1 PROM1 PTGDR2 PTPRC PVR SDC1 SELL SELP SIGLEC1 SPN THBD THY1 TIGIT TNFRSF13B TNFRSF13C TNFRSF17 TNFRSF18 TNFRSF4 TNFRSF8 TNFRSF9 VCAM1
Column: 41586_2025_9932_MOESM3_ESM.xlsx-PIC_ADT_DE-ADT_ID; 41586_2025_9932_MOESM5_ESM.xlsx-longitudinal_ADT_DE-ADT_ID

Paper: PMC12872466
